Paper: PMC8266453
Source: Rummagene, which extracts columns of genes from supplementary tables. Genes are given as human symbols even where the study used another organism, and not in the table's order.

Column: ECAM2021-7127129.nxml--Target
Caption: molecular docking simulation was carried out by the Surflex-Dock method. As the result in **Table 3**  Results of molecular docking of 5 key targetsMAOAMAOBARCAMK2AGAD2
Genes (5): AR CAMK2A GAD2 MAOA MAOB
